Gene lists read by software from the paper's tables and supplementary files (Rummagene). Names were converted to human gene symbols, whatever the organism studied; row order is not kept.

Genes (11): IRX5, OTX1, GATA3, NKX2-1, OTX2, SMAD3, FOXB1, SOX1, FOXH1, ETV4, TBR1
Column: biolopen-14-061751-TableS1.xlsx-Table_S1-Unnamed_8

Genes (9): NKX2-1, GATA3, FOXB1, PITX2, OTX1, ETV4, SMAD3, EOMES, OTX2
Column: biolopen-14-061751-TableS1.xlsx-Table_S1-Unnamed_9

Genes (7): NKX2-1, OTX2, GATA3, FOXH1, OTX1, ETV4, FOXB1
Column: biolopen-14-061751-TableS1.xlsx-Table_S1-Unnamed_10

Genes (6): FOXH1, GATA3, ETV4, OTX2, OTX1, FOXB1
Column: biolopen-14-061751-TableS1.xlsx-Table_S1-Unnamed_11

Genes (11): OTX1, ETV4, SOX1, GATA3, PBX1, OTX2, PITX2, TBR1, SMAD3, FOXB1, IRX5
Column: biolopen-14-061751-TableS3.xlsx-Table_S3-Unnamed_3

Genes (10): FOXH1, OTX1, IRX5, ETV4, FOXB1, PBX1, EOMES, GATA3, SMAD3, OTX2
Column: biolopen-14-061751-TableS3.xlsx-Table_S3-Unnamed_4

Genes (5): FOXB1, GATA3, OTX2, OTX1, PBX1
Column: biolopen-14-061751-TableS3.xlsx-Table_S3-Unnamed_7

Paper: PMC11876843
